Paper: PMC12446314
Source: Rummagene, which extracts columns of genes from supplementary tables. Genes are given as human symbols even where the study used another organism, and not in the table's order.

Column: Data_Sheet_3.pdf-231-Gene_Name
Genes (5): FRS3, KCNQ4, NCAN, PRKAR1B, RBP4

Column: Data_Sheet_3.pdf-232-Gene_Name
Genes (8): IQSEC3, KCNQ4, LIN7A, NCAN, PRKAR1B, PTH1R, RBP4, SLC17A7
